Source: Rummagene, which extracts columns of genes from supplementary tables. Genes are given as human symbols even where the study used another organism, and not in the table's order.

Genes (8): ABCB4, CYP7A1, ABCB11, NR1H4, CYP27A1, SIRT1, MFN2, GAPDH
Column: mmc1.docx-9-Gene

Genes (5): NR1H4, GAPDH, CDS2, CYP27A1, MFN2
Column: mmc1.docx-10-Primary_Antibody

Paper: PMC12268842
